Paper: PMC9301608
Source: Rummagene, which extracts columns of genes from supplementary tables. Genes are given as human symbols even where the study used another organism, and not in the table's order.

Column: main.nxml--Gene_s
Genes (9): MEN1 NF2 NF1 TP53 FLCN PTEN RET APC VHL
